Paper: PMC8517257
Source: Rummagene, which extracts columns of genes from supplementary tables. Genes are given as human symbols even where the study used another organism, and not in the table's order.

Column: Data_Sheet_1.docx-1-Gene; Data_Sheet_1.docx-2-GENE
Caption: population flow chart details the definition of the study population and reasons for exclusion (**Supplementary Figure 1**)  Click here for additional data file
Genes (5): ABCB1, CYP3A4, SLCO1B1, CYP3A5, LILRB5
